Source: Rummagene, which extracts columns of genes from supplementary tables. Genes are given as human symbols even where the study used another organism, and not in the table's order.

Genes (9): ADIPOQ, ADRB3, FABP2, FTO, IL6, MC4R, MTHFR, RETN, UCP2
Column: 13668_2024_Article_550.nxml-Table_1-Gene

Paper: PMC11327204
